Paper: PMC12503092
Source: Rummagene, which extracts columns of genes from supplementary tables. Genes are given as human symbols even where the study used another organism, and not in the table's order.

Column: np5c00578_si_001.pdf-5-Atom_1
Genes (12): PLAC8, C7, C5, SUPT20H, TBL1XR1, C4A, C6, C3, C2, C12orf57, BBS9, C9

Column: np5c00578_si_001.pdf-6-Atom_1
Genes (11): C2, C7, C3, PLAC8, C12orf57, SUPT20H, C5, C4A, BBS9, C6, C9

Column: np5c00578_si_001.pdf-9-B
Genes (8): C9, SUPT20H, C3, C7, C5, C6, BBS9, C2

Column: np5c00578_si_001.pdf-9-C
Genes (9): TBL1XR1, C3, C6, C9, C5, C12orf57, C7, C2, C4A
